Source: Rummagene, which extracts columns of genes from supplementary tables. Genes are given as human symbols even where the study used another organism, and not in the table's order.

Genes (8): IL17B, IL17C, IL17D, IL17F, IL17RB, IL17RC, IL17RD, IL25
Column: Table_1.xlsx-S-Table_1-Unnamed_3
Caption: The summary statistics of genetic instrumental variables for subtypes of IL-17 are presented in **Supplementary Tables 1**  Click here for additional data file

Genes (7): IL17B, IL17C, IL17D, IL17F, IL17RB, IL17RD, IL25
Column: Table_1.xlsx-S-Table_2-Unnamed_3
Caption: The summary statistics of genetic instrumental variables for subtypes of IL-17 are presented in **Supplementary Tables 1**  Click here for additional data file

Genes (9): IL17A, IL17B, IL17C, IL17D, IL17F, IL17RA, IL17RB, IL17RD, IL25
Column: Table_1.xlsx-S-Table_4-Table_S4_Causal_effects_of_genetically_predicted_IL-17_on_IBD_in_deCODE_and_OmicSCIENCE_databases
Caption: The summary statistics of genetic instrumental variables for subtypes of IL-17 are presented in **Supplementary Tables 1**  Click here for additional data file

Genes (5): IL17B, IL17C, IL17RB, IL17RC, IL25
Column: Table_1.xlsx-S-Table_5-Table_S6_Causal_effect_of_genetically_predicted_IL-17_B_C_E_RB_RC_on_CD_and_UC_using_MVMR; Table_1.xlsx-S-Table_5-Unnamed_1
Caption: The summary statistics of genetic instrumental variables for subtypes of IL-17 are presented in **Supplementary Tables 1**  Click here for additional data file

Genes (10): IL17A, IL17B, IL17C, IL17D, IL17F, IL17RA, IL17RB, IL17RC, IL17RD, IL25
Column: Table_1.xlsx-S-Table_6-Table_S5_The_power_statistics_of_IL-17_on_CD_and_UC_in_different_IV_s_slection_criteria; Table_1.xlsx-S-Table_7-Table_S7_Causal_effects_of_genetically_predicted_IL-17_on_IBD_deLange_et_al_in_deCODE_and_OmicSCIENCE_databases; Table_1.xlsx-S-Table_8-Table_S8_Integrated_causal_IVW_estimator_from_a_fixed_effect_meta-analysis_for_the_causal_effect_of_genetically_predicted_IL-17_on_CD_and_UC_deLange_et_al
Caption: The summary statistics of genetic instrumental variables for subtypes of IL-17 are presented in **Supplementary Tables 1**  Click here for additional data file

Paper: PMC10690942
